Source: Rummagene, which extracts columns of genes from supplementary tables. Genes are given as human symbols even where the study used another organism, and not in the table's order.

Genes (886): CDK16, COL6A2, DLD, NRBP1, PRPF31, ATL3, DPYSL3, MTDH, LAMP2, PML, ETFDH, TTYH3, ANLN, DGLUCY, GMPS, KLC2, EPN2, DDX5, CCDC6, BECN1, SLC1A5, TMX3, BACE1, GFPT1, PHF23, PCYOX1, SNX8, PRKDC, RELB, FBXW8, DPYSL4, THBS1, RANBP3, ACOX2, TPP1, PDLIM5, PVR, HDLBP, TTC39C, ME2, ARMH3, OXSR1, CCT7, HSPA4, SYNC, ENG, PRDX1, RAD9A, GPNMB, RIPK2, CAP1, PSMD4, SF3A3, DBN1, POMGNT2, EOGT, SGSH, TMPO, TBC1D22A, GRAMD4, IGF2BP2, ANTXR1, PAK1, REPIN1, METTL25, FBXL18, MTPAP, CWC27, UAP1L1, KRT1, SNTB2, THOP1, HNRNPLL, PHGDH, RPS6KB2, ISYNA1, ZNF503, PRMT3, HEXIM1, SEC23A, EEF1G, SNX18, TERF2, FUT8, LIMD1, MYOF, ATG14, ACAD10, ARAF, LIMA1, SNX27, MIPEP, AHNAK, STAU1, WDR1, ISG15, LRPPRC, RANGAP1, FBXO7, DHX15, KLHL26, NHLRC2, SENP3, PDIA4, SCFD2, RARS1, ITPRIP, SLC25A12, FKBP10, STXBP4, PAICS, SLAIN2, PIAS4, GGA2, CCDC9B, TRIM32, XRCC1, ZNF622, ACOX1, RETSAT, MAN1A2, P3H3, NAP1L4, CTTN, AGFG1, UBQLN1, EPHA2, GAPDH, NDOR1, HEXB, MELK, EIF4G1, MON1B, ACSF2, ERBIN, LMO7, ACOX3, DBNL, FERRY3, TERF2IP, NUFIP2, TMEM214, ELF2, NOP9, ANKRD13C, CLINT1, GNL3, PPP1R16A, AP2B1, YWHAZ, TCF12, NT5C2, FNBP1L, IPO5, NXF1, BASP1, TTC39B, ITGB1, CALD1, SLC30A1, CAMKK2, CERCAM, KPNA6, NOP56, MARCKS, MEF2D, PACSIN2, ASNSD1, RBPJ, BAIAP2, COL6A3, PICALM, NELFCD, SMAD1, EIF2AK2, IMPDH2, XPNPEP1, LDHB, EIF2B4, APOB, TUBB, LGALS1, CLCC1, PIGT, SWAP70, FOXP1, ZYX, CDH2, STIM1, YTHDF3, GALNT7, GBP2, SELENOO, GOPC, ATP6AP1, RIC8B, PIGS, MAP4, NOTCH2, MINDY1, DCAF10, NCDN, EIF3B, PDIA6, PPP2R1A, VANGL1, SRP68, POR, UBXN7, PGM2L1, FLCN, CCT4, TXNDC15, ABCE1, RUFY3, HYOU1, CCDC149, VPS33B, ACSL1, COL12A1, SCAMP3, UBXN4, RAF1, EDC3, EPM2AIP1, DCAF11, ALDH4A1, CLTC, NUP54, SCP2, PPP4R2, GALNT2, LONP1, CD276, NF2, CAPN5, ACAD9, NISCH, TRIM28, VPS45, GNE, SQSTM1, ATL2, PABPC1, PCCA, CDR2, PTPN11, COASY, VPS33A, ARMCX5, PLOD2, TRAP1, ENTPD4, HP1BP3, KANK2, SETD3, SIAE, GLMP, ZGPAT, RPS6KB1, RPS4X, CTNND1, ANTXR2, CSTF2, TXNRD1, EHD4, FLNC, CTSB, PREP, GSN, GATAD2B, SNX7, TUBB4B, LDLR, DARS2, ESS2, MRC2, NAB2, POLA2, XRCC5, GAN, PXK, ARSL, CRMP1, CPSF7, CFL1, NAE1, ZC3HC1, SPATS2L, DARS1, TKFC, ABI2, HNRNPR, NUP58, PUM3, FTO, CDK5RAP3, USP39, TFRC, TRIOBP, VPS51, ZC3HAV1, OPTN, MAP1B, EIF5, ATAD3A, GRN, CDC73, IL13RA2, PIP5K1A, SDHA, PALM2AKAP2, GLG1, FAM114A2, DCBLD2, FUBP3, STK3, METAP2, NUP62, TXLNA, TOR1AIP2, TAP2, EXD2, PLBD2, ATF7, RRBP1, SMPD1, CCT6A, ATP2C1, LGALS3BP, IRGQ, HADHA, PTPN9, SYAP1, NELFB, SH3BP5L, PLD3, RNMT, FKBP9, DTX2, EHD2, CTNNA1, GLS, ACTR5, PDIA3, UTP6, CARS1, ARF4, ITGA6, CALR, HK1, ATE1, CCDC91, DNAJC1, HACL1, ELK1, PSMC1, HSPBAP1, ATP6V1A, NUCLEOLIN, LMNB1, UBA2, GTF2E1, CDKAL1, COG8, MGRN1, GLMN, ADAM10, SAAL1, FKRP, PES1, PLOD3, BTN2A1, GBE1, ITGB5, PDCD6IP, TUBGCP4, RMDN3, RPN1, IRF2BP2, HNRNPM, STAM2, PLS3, ACTN1, LUZP1, ENPP1, THUMPD3, ASNS, RECQL, BGN, SHOC2, DPP7, KLC4, CUL4B, METTL14, RBM42, TFG, TGFBI, ATIC, HNRNPL, RPS8, PPP5C, PPP1R18, KLC1, RFTN1, GBP1, TAP1, PAK2, CCDC86, SMAP1, HSD17B4, PRCC, P4HB, ZNF207, FKBP4, FSD1, ARMC8, CORO1B, PRCP, CLIP3, FAM114A1, PALLD, CCT5, NUP85, ITGA3, THNSL1, ASMTL, LMNB2, ICAM1, POLR3C, PRRC1, ARFGAP2, NFATC2IP, UBQLN2, ITGA11, WARS1, DNM1L, TXLNG, UBAP1, GPS1, FARSB, MMP2, PDE12, GNPAT, MCMBP, ABCD3, GRSF1, XRCC6, ARFGAP3, TMEM248, NPLOC4, RBM39, CTPS1, TXNRD3, SARM1, LSM14A, GORASP2, UBA1, SCFD1, RUFY2, INTS9, SMG9, CDK19, SERAC1, ANXA6, KARS1, ATP5F1A, CWF19L1, HS1BP3, CTNNBL1, CCDC47, MAP7D1, SNX33, MTHFD1, HACL2, TRIM26, PRC1, LRP1, DDR2, SNW1, AHCY, IFIT3, NRP2, NELFA, ACP2, PPM1B, ABI1, DMRTA2, TRIM16, UAP1, SEPTIN11, EHD1, SNX9, POLD3, TULP3, DDX17, LRRC47, RIC8A, GRK6, TNFAIP2, YY1, NUP50, ACSL3, DLAT, EEF1D, DCTN4, TOE1, RPA1, GTF2F1, MTM1, TRIP4, LARP6, COLGALT1, CGAS, LTV1, EIF3L, GUF1, ASTE1, MTMR14, ZWILCH, CPNE1, GBA1, FRMD5, PPIL4, TMEM181, ESYT1, RUFY1, UBASH3B, VIM, EIF2A, PTBP1, SNX1, P3H1, MTMR6, RIOK3, CRAT, GALNT1, PDIA5, TBC1D10A, API5, EIF4G2, TRMT6, CPSF6, MAGED2, TRAPPC12, PDGFRA, TPM4, HSPD1, PGM2, HEATR3, DNAJC7, FBXO3, PGK1, PKM, SCARB2, FEM1B, OGDH, COL1A2, MYEF2, ACSL4, SNTB1, ASPH, RAP1GDS1, CHMP7, ARK2N, NMT1, SRP72, GANAB, UCKL1, SF3A2, LAMP1, MFAP1, G3BP1, NPTN, HAUS3, SRPRA, ZPR1, TBCE, HSP90B1, GAS6, MAVS, PNKP, NAP1L1, PPM1G, SUOX, STXBP1, MRE11, IRF2BP1, PIAS3, TGM2, SEC31A, NASP, VCL, NOP58, SOWAHC, BAG4, TBC1D15, ARSA, KLHL22, CLU, E2F4, STK33, DNAAF5, CDC16, BIN1, TMEM201, CD44, PGM3, AK5, NEXN, LZTS1, ARHGEF1, CAT, ARCN1, PSMD2, STIP1, PCK2, ZFP36L2, COPB1, SRSF11, COL5A1, ARMC9, PTGFRN, TNPO1, CASP8, CTPS2, GTF3C5, RABGEF1, RACK1, CNNM3, DYNC1LI1, COG6, GOLM2, CHEK2, CD46, PPP2R5D, USP47, CD109, GPATCH4, MAN2B1, HPX, CDC23, CD47, KPNA2, TPBG, RAD23B, MEX3A, PSAP, ORC2, DNAJC11, B4GALT5, COPA, CAPN2, TRAF6, MCCC2, NEO1, SAMHD1, SEMA3C, P4HA1, GABPA, PGM1, PNPLA8, PPIL2, WIPF1, GOLGA4, COL6A1, UNC5C, AP3B1, CRTC1, ARL6IP5, UTP18, BTD, DENND6A, BAIAP2L1, PPIA, SLC3A2, RTN4, CPT2, FASTKD5, YME1L1, RTKN, NIBAN2, SERPINH1, ZYG11B, TRIM25, RAN, NECTIN2, STXBP3, LRCH3, GLB1, IQGAP1, FASTKD4, CDC7, GUCY1B1, PFN1, SCYL1, GBP5, GNL1, GLYR1, PAPSS1, DPYSL2, FLNA, MYH10, ETV6, VASN, NPTXR, RFTN2, NFIC, SGK3, ABCF3, RETREG3, SLC25A13, CKAP4, ERICH1, CCT8, PSPC1, RAVER1, STK4, GOLGA5, FUBP1, USP14, POFUT4, UPF3B, NUCB1, STAU2, KPNA4, ACADVL, NT5E, COPG1, TACC1, ZC3H15, EHD3, RBM14, ZNF512, ASPSCR1, PPP2R1B, APEH, AKAP10, PARP2, CDKN2AIP, NOL4L, LMNA, ILF3, PSMD3, GALNT4, CCDC174, CBS, CAND1, CEP170, TLN1, EXOC5, IQCB1, FBLN1, AGPS, TNS3, DLGAP4, PLOD1, SHROOM2, PRUNE1, MCM3, PXN, BRAP, SEPTIN9, GPD2, RAB11FIP4, CDC50A, CCDC22, LSS, INF2, SHB, AACS, LRRFIP2, CAMKK1, SPHK2, CAVIN1, TOR1AIP1, LPP, DDX52, LRRC40, NARS1, PRDX6, DYNC1H1, EEFSEC, FIP1L1, PAIP1, CSDE1, ANAPC7, RNGTT, STS, TRIM2, HSPH1, FN1, LCP1, HEXA, SMARCD2, KLHL13, RALGPS2, EEPD1, LDHA, KHSRP, WDR20, CCT3, ANXA5, ELN, TFCP2, YY2, NACC1, MIGA2, STK39, HSPA9, UBP1, PRKAA1, ABCF2, SLC38A2, LTA4H, EIF3D, TOMM70, PCYOX1L, PEPD, ACBD5, GATAD2A, GAPVD1, POGLUT3, SNX2, NSF, GPI, PTGS1, CYCS, RNPEP, YARS1, PRKCSH, YBX3, RAB11FIP5, RPL4, RCOR1, FOXG1, YTHDF1, TMEM119, PLS1, UST, RNF25, AIFM1, R3HCC1, NOP53, G6PD, CROT, ITGA4, ECM1, CDC42, FLNB, CCT2, CPQ, MOSPD2, KLHL21, CLIC6, ACTN4, GRB10, OAS2, TOM1L2, ERO1A, MID1, ATG13, BSDC1, MLPH, EXOSC9, KIAA2013, TKT, RCC2, UNC5B, PDXDC1, EPHB2, XPOT, HNRNPUL1, IVNS1ABP, GFPT2, NPRL3, RSL1D1, TOM1, GIT1, CDK17, ATAD3B, PAK4, LOXL1, IPO4, HDAC1, TTLL12
Column: mmc2.xlsx-MGM-1_60_kDa_Band-Unnamed_6
Caption: CYP11A1-Independent Pregn Proteomics-Dataset S1-JBC2

Genes (420): ATXN2L, NDRG1, ENO1, PMPCB, GAPDH, PTEN, TRIP13, KRT1, ERP44, HEXA, MINPP1, DBT, TPP1, FEZ2, KRT18, TRIP6, ABAT, HMGCS1, TSC22D4, PGM1, EGLN1, PEX13, ALDH7A1, PTGFRN, GDI2, RCC2, G6PD, VAT1L, VASP, CMAS, CHST14, NUDC, TMED8, HSPA14, UQCRC2, SNX30, UFSP2, TRIM21, CAP2, TBCEL, CCT2, UEVLD, EIF4A1, RPN1, GRSF1, CFDP1, ARFIP1, CNDP2, NAP1L1, LDHB, TUBB, PICALM, PPP2R1A, SSB, IDH1, CALU, CHKA, NXN, RPL4, LRRFIP1, CAVIN1, PRKAR1A, STEAP3, CCT3, TSLIG3B, CCT7, RBM17, F3, CDC42EP1, CTSD, PPP2R5E, AARSD1, RAN, DYNC1LI2, SAP30BP, DDI2, SCRN1, NAA30, NUCB2, ALDH3A2, ERGIC3, SEC62, FN1, NDRG3, PHGDH, TRNT1, ACOT9, ATP5F1A, SAMM50, RBBP7, NCEH1, LRRC47, LIMA1, COPS2, PACSIN3, P4HA1, HSPD1, IRF9, ALKBH5, TUBB6, YBX1, EIF2S2, SH2D4A, PTBP3, RBMS1, CAP1, HADHB, VIM, MVP, NHERF1, CORO1C, PSMC3, LPCAT2, TSPYL5, FLAD1, MGAT1, GSK3A, DDX39A, NAMPT, SNX1, ENDOD1, PPM1G, ACTG1, MAT2A, ZFP36L1, KRT6B, VPS37C, MEAK7, EIF3F, NDUFV1, CPNE1, ATG5, NARS1, UBA3, TM9SF3, ERLEC1, CDC37, HNRNPH1, CAMK2D, FBLIM1, ANXA7, PAWR, NCLN, FAR1, PIP4K2A, HGH1, PEG10, APMAP, MAPKAPK2, CYP51A1, M6PR, FUCA2, SETD7, PTGIS, PDIA6, PDIA4, WDR13, RBMS2, POLDIP3, BYSL, STIP1, PSMC5, AHNAK, MLYCD, VPS37A, KCMF1, SF3B4, PHAX, C17orf75, CALD1, PSMD12, RUVBL1, GOPC, PPME1, LMO7, LEMD2, TGFB2, BCL2L13, CD151, ABHD12, TXNRD1, CNOT11, SNX6, CPSF6, NOB1, GSS, TACC1, ADSS2, TLN1, PLS3, RCN1, NAPRT, BLMH, NFKB1, CSTF1, TIA1, RILPL1, PTPN1, TTC4, AAMP, PLOD2, CD274, STK24, VAT1, DLST, STK26, PM20D2, ZYX, TKT, PAICS, CLN5, CPA4, HSDL2, OAT, TUBA4A, WDR12, HARS2, PLIN3, CCDC85C, TTC38, UXS1, NASP, ANKMY2, ZFYVE19, CS, RBBP4, SMU1, PLD3, PDLIM5, PXN, POLD2, HNRNPM, CDH11, SERPINE1, ASL, UBA5, RARS1, SHPK, PEPD, PPP2R2A, SCLY, EEF1G, SUCLG2, ILF3, SMAP2, DEK, ADSL, TRIM44, RRP1, PI4K2A, B4GAT1, ATP6V1H, RNH1, SEPTIN7, NUDCD3, RCN2, LOX, PDIA3, NPEPL1, PAIP1, RGP1, ATP5F1B, GSR, TRIM22, PSMD4, NCK1, PALLD, DARS1, SHMT2, BSG, THUMPD1, FAF2, SARS2, GPS1, UMPS, LYAR, SQOR, P4HB, ARSB, TXNDC5, CTBP1, GSDME, EIF4A2, SDF4, BAG5, TUFM, CRTAP, ATIC, PGK1, YBX3, G3BP1, ILKAP, IDH2, RNF146, ALDH9A1, DPYSL3, DNPEP, SH3GL1, GANAB, LPCAT1, CKAP4, CYP1B1, PSMD5, ATXN10, WARS1, LMAN1, PARVA, SCP2, DBNL, YARS1, ARHGAP1, UBE2Q1, PPOX, PDLIM7, LUC7L2, IST1, PA2G4, FKBP8, ADPGK, DCTN2, FDXR, PMPCA, TANK, LMCD1, EIPR1, EIF4G2, SCFD1, C7orf25, UQCRC1, SNX15, SEPTIN9, STAU1, DDX47, DCD, STAMBP, LPP, HNRNPF, ATP1B1, MRPS30, RBCK1, DNAJA2, MAP4, VIPAS39, PDLIM4, ACTR3, DAZAP1, TES, SHMT1, DAPK3, PPM1F, RARS2, HSP90B1, ACOX1, CALR, HSPB1, RBM14, MAK16, ALDH5A1, SNX21, NES, ALDH2, DCPH1, NSFL1C, IKBIP, ALDH1B1, HDAC3, EIF3G, EIF2B3, AHCY, SERPINH1, CORO1B, PLA2G15, RBM34, NPTN, HNRNPD, DPYSL2, FLOT1, SPTLC1, EPHX1, SH3KBP1, MKRN2, SRP54, PPP2R2D, CEP41, ETF1, CPVL, CDC123, PSMC4, SH3GLB2, PIP4K2C, SPOCK1, GNS, CCDC97, HOMER3, TFG, POFUT2, CSK, PRKAR2A, PLIN2, PGD, ALDH1A3, DYNC1LI1, ACP2, NUCLEOLIN, CD2AP, TUBB2A, EIF3E, SEPTIN11, HARS1, ARFGAP1, PML, JMJD6, RAP1GDS1, GART, FH, PIP4K2B, LAP3, NT5DC1, TSSC4, RNF14
Column: mmc2.xlsx-NHA_50_kDa_Band-Unnamed_6
Caption: CYP11A1-Independent Pregn Proteomics-Dataset S1-JBC2

Genes (390): KLC1, CTNNBL1, PLOD2, GPD2, SHOC2, TRIOBP, NUP54, UBASH3B, NELFB, DNAJC1, EIF4G1, PDCD4, EPRS1, CAT, FLNB, P4HA1, YBX3, LMNA, GALNT2, GANAB, ACOX3, LIMA1, SF3A2, KRT1, NPLOC4, NCDN, PSMC1, MTMR6, PGM3, PREP, VCL, CRAT, NRBP1, ZNF185, EXD2, ABCD3, SGSH, LMOD1, ARFGAP2, TTC39C, ZGPAT, COTL1, RNF25, SNX7, MAP4, CCT8, KRT18, ARCN1, SEPTIN9, GLS, API5, IRGQ, CSTF2, ZC3HC1, ATP6V1A, DCTN4, PPIL2, FAM114A2, NUCLEOLIN, NOP9, MRC2, LMNB1, TRIM32, ZNF207, CDKN2AIP, DYNC1LI1, STXBP1, ADAM10, NMT1, AFAP1, PCK2, YARS1, CTPS2, RIOK3, EDC3, GAPDH, AHNAK, ENC1, EHD3, SDHA, CTPS1, DDX17, USP14, FBXL18, CAP1, LSM14A, PVR, CLCC1, CCT5, PRKAA1, GNPAT, SLC1A5, STK39, METTL14, CPNE1, CDK5RAP3, ICAM1, MTHFD1, RARS1, ZNF512, PTPN11, TGFBI, CPSF6, LOXL1, PDIA6, LTA4H, EIF2AK2, RPL4, PSMD3, RNPEP, SLC25A13, PPP2R1B, SNX27, XRCC5, SNW1, KIAA2013, BIN1, ATIC, HACL2, ARAF, GAA, RETREG3, LPP, CCT7, SUOX, DPYSL3, CROT, PAPSS1, PLS1, LMNB2, YTHDF3, ETFDH, GPS1, CCDC6, CTNND1, PDIA3, PGM2, LSS, EHD4, ME2, HNRNPL, CPSF7, TRMT6, VPS45, CSRP1, STAU1, UBXN7, GAN, STIP1, SNX8, HACL1, UBXN4, STXBP4, RAD23B, ANAPC7, TNFRSF10D, ZNF622, PAK4, TKT, EIF3L, FKBP9, BSG, PTGFRN, TOMM70, TRIP4, AGPS, ALDH4A1, SLC3A2, ARMC8, SRP68, DDX5, SMPD1, PRCP, OXSR1, DNAJC7, ACSF2, CCDC47, GALNT4, IGF2BP2, ACAD9, CDC23, ZYX, SCFD2, ABI2, ARFGAP3, NASP, NOP56, VPS33A, PLD3, TOR1AIP1, ITPRIP, BAIAP2, CPT2, FNBP1L, TBC1D22A, LDHB, DENND6A, HSPD1, OPTN, UPF3B, DPYSL2, DDX52, CAVIN1, PAPSS2, PIGT, ALDOA, SRRM2, POGLUT3, GLB1, TXNRD1, RETSAT, CAND1, LRRC40, ASMTL, NT5E, TRIM26, PNKP, TRIM25, ISYNA1, PGM2L1, RIC8A, CCT6A, VANGL1, RABGEF1, STXBP3, CALD1, PACSIN2, SCFD1, TBC1D10A, GTF3C5, UCKL1, FUBP1, RANGAP1, GBP2, SMARCD2, CWF19L1, SERPINH1, RBM39, MAP1B, CBS, TFG, LRRC47, LRRFIP2, FARSB, ATAD3A, RAP1GDS1, GLYR1, PML, TOM1L2, GBE1, PAIP1, CLU, PDE12, EPM2AIP1, CDCP1, PSPC1, HNRNPR, EPHA2, RBM14, TFCP2, ARL6IP5, PXN, FLNC, GORASP2, TERF2IP, NPTN, NUCB1, MYOF, PDLIM5, DPYSL4, SMG9, NUP85, FUT8, SELENOO, SETD3, AGFG1, YME1L1, PPP2R1A, CKAP4, VIM, FKBP10, BSDC1, CTTN, NACC1, THUMPD3, PALLD, RANBP3, P4HB, PAK2, ITGA7, EIF3D, GBA1, HNRNPLL, E2F4, CDC50A, PGM1, CRMP1, FERRY3, GLMN, ZPR1, ME1, TXNDC15, TKFC, GBP1, FBXO7, DNAJC11, KLHL21, ACP2, UGDH, ATP5F1A, ANXA6, PTBP1, AIFM1, LAMP1, PPP4R2, NAP1L4, ARMH3, BIRC2, INA, TMX3, ATAD3B, UBA1, PUM3, HPX, NOP53, BASP1, XRCC6, FLNA, KARS1, ABI1, G3BP1, RMDN3, CDC73, SNTB2, UAP1, CCDC9B, SLC25A12, PPP5C, MAVS, RSL1D1, RECQL, ATP6AP1, HSPA9, CCT3, RPN1, CAPN2, PSAP, METAP2, PDIA4, ACADVL, EIF2B4, DOK1, HNRNPM, ZC3H15, BTN2A1, RRBP1, NARS1, HEXA, EHD1, PIGS, PCYOX1L, NECTIN2, EHD2, FUBP3, SF3A3, COASY, LMO7, TGM2, EIF2A, NAE1, HSP90B1, EOGT, DCBLD2, CCT4, CANX, CALR, VPS33B, SPATS2L, SQSTM1, ABCE1, PDIA5, PPIL4, RPA1, PICALM, PRPF31, DLGAP4, FKBP4, GALNT1, PLS3, HDAC1
Column: mmc2.xlsx-NHA_60_kDa_Band-Unnamed_6
Caption: CYP11A1-Independent Pregn Proteomics-Dataset S1-JBC2

Paper: PMC9278081 (part 2 of 2)
